Gene lists read by software from the paper's tables and supplementary files (Rummagene). Names were converted to human gene symbols, whatever the organism studied; row order is not kept.

Genes (6): AQP1, AQP6, AQP2, AQP8, AQP3, AQP7
Column: pone.0264553.s002.docx-0-Unnamed_0
Caption: Submitted filename: Response to reviewers.docx  Click here for additional data file

Genes (14): AQP7, AQP12B, MIP, AQP1, AQP5, AQP11, AQP9, AQP3, AQP10, AQP2, AQP4, AQP12A, AQP8, AQP6
Column: pone.0264553.s002.docx-1-genes
Caption: Submitted filename: Response to reviewers.docx  Click here for additional data file

Paper: PMC8896691
